Paper: PMC11099663
Gene lists read by software from the paper's tables and supplementary files (Rummagene). Names were converted to human gene symbols, whatever the organism studied; row order is not kept.

Column: fcae156_supplementary_data.pdf-7-ABCB1_MDR_1
Genes (36): ARID1B, ARID1A, BAK1, AURKA, AMER1, ATIC, ATF1, ARID2, BARD1, ADH1A, ATR, ADGRB3, APC, AKT3, BAX, ADH1C, BAP1, AKT1, B2M, ARID5B, AXL, ALDH2, ASCL4, AXIN2, ARAF, BAD, AIP, ABCB4, AKT2, ATM, ALK, ASXL1, AR, ADH1B, ATRX, AURKB

Column: fcae156_supplementary_data.pdf-7-CDC73
Genes (33): CEBPA, CYLD, CUX1, CYP2A13, CYP2D6, CSF1R, CDKN1B, CTNNB1, CDK6, CDK12, CDKN2A, CDKN2B, CHEK2, CDK8, CYP19A1, CYP2A7, CUL3, CDK4, CXCR4, CREBBP, CDH1, CYP3A5, CHD4, CDKN1C, CDKN1A, CTLA4, CDKN2C, CYP2A6, CDK10, CHEK1, CTCF, CEP57, CRKL

Column: fcae156_supplementary_data.pdf-7-ERCC2
Genes (36): FGF19, ERCC3, FANCF, FANCA, FANCD2, FANCM, FAT1, ETV4, FGFR1, FLCN, GATA2, FGFR3, EZH2, ERCC4, ETV1, FRG1, GATA1, EWSR1, FH, FANCC, FANCE, EXT1, FOXP1, FANCG, ERCC5, ESR1, FGFR4, FOXA1, FGFR2, ETV6, EXT2, FANCL, FLT4, FANCI, FLT3, FBXW7

Column: fcae156_supplementary_data.pdf-7-IDH2
Genes (32): MAP2K4, KITLG, KMT2B, IFNGR1, KIT, JAK2, LHCGR, KIF5B, IKZF1, KRAS, JUN, IRF2, IGF1R, KMT2C, KDM6A, IL7R, INPP4B, JAK3, IGF2, LYN, LZTR1, IFNG, LRP1B, IKBKE, KDM5A, JAK1, LMO1, MAP3K1, KLLN, KEAP1, JARID2, KIF1B

Column: fcae156_supplementary_data.pdf-7-MTOR
Genes (35): NTRK2, MYCL, NCOR1, NSD1, PBRM1, MYCN, NOTCH3, PAX5, NF2, NKX2-4, PALB2, NTRK3, NRG1, NKX2-1, NQO1, NOTCH1, PALLD, PRKN, NRAS, MYH9, NFKBIA, MYD88, PAK3, NF1, NBN, PDE11A, PARP2, NPM1, MUTYH, NFE2L2, NOTCH2, NAT1, NTRK1, PARP1, MYC

Column: fcae156_supplementary_data.pdf-7-PRKACA
Genes (36): QKI, RARA, RAD50, RAD51, RET, RUNX1, RICTOR, RPTOR, PTPN13, PTPN11, RAD51D, PRSS3, RHOA, PRSS1, RRM1, RAD51C, PRKAR1A, RELN, RNF43, RAC3, RB1, PRKDC, ROS1, RARG, PTK2, PTCH1, RECQL4, PRKCI, PRKACG, RAC1, RAD51B, RAF1, RAD54L, PTPRD, PTEN, RUNX1T1

Column: fcae156_supplementary_data.pdf-7-SOX14
Genes (35): STK11, STMN1, TPMT, TNFSF11, SPRY4, SUFU, SOX2, TSHR, TOP1, TSC1, TP53, SOX21, TEK, TNFAIP3, STAT3, TMEM127, TNFRSF19, TGFBR2, SRC, TMPRSS2, TP63, THADA, SPOP, TET2, STAG2, TAP2, TNFRSF14, TEKT4, SRY, TERT, TSC2, TOP2A, TTF1, TAP1, STT3A

Column: fcae156_supplementary_data.pdf-8-BCL2L11_BI_M
Genes (19): ERCC1, BTK, BRIP1, BLM, CD74, CASP8, BRAF, CCNE1, BRCA1, BTG2, CBL, CBLB, BCR, BRD4, CCND1, BUB1B, BRCA2, BMPR1A, BIRC3

Column: fcae156_supplementary_data.pdf-8-DDR2
Genes (20): EGFR, EP300, ERBB4, DENND1A, DICER1, DPYD, ERBIN, DNMT3A, EPCAM, DUSP2, DLL3, DHFR, EPHA5, EML4, EPHA3, EPHA2, IDH1, ERBB3, EPHB2, EPAS1

Column: fcae156_supplementary_data.pdf-8-GATA4
Genes (21): HDAC9, GSTP1, GRIN2A, HRAS, HGF, GSTT1, GSTM4, GRM8, HSD3B1, GNA11, HNF1B, HNF1A, HLA-A, GSTM1, GNAQ, MTHFR, GATA6, GNAS, GSTM5, HDAC2, GRM3

Column: fcae156_supplementary_data.pdf-8-MAP4K3
Genes (21): MEN1, MCL1, MLH1, MITF, MPL, MEF2B, MAX, MSH2, MECOM, MDM2, AFDN, MSH6, MLH3, MGMT, MLLT3, PRF1, MDM4, MLLT1, MRE11, MET, MED12

Column: fcae156_supplementary_data.pdf-8-PDGFRB
Genes (21): POLH, PPARD, POLE, PIK3C3, PHOX2B, PKHD1, POLD3, PDK1, SOX1, PLK1, PIK3R1, POLD1, PMS1, PIK3R2, PMS2, PRDM1, PIK3CA, PLAG1, PGR, PPP2R1A, POT1

Column: fcae156_supplementary_data.pdf-8-SDC4
Genes (19): SMAD3, SOS1, SDHB, SLC7A8, SF3B1, SLC3A2, SMAD2, SDHA, SMARCA4, SGK1, SMAD4, SMARCB1, SLC34A2, SDHC, SMO, SDHD, SETD2, SETBP1, SMAD7

Column: fcae156_supplementary_data.pdf-8-TUBB4A
Genes (20): CCN6, YAP1, WRN, VHL, TYMS, VAMP2, ZNF217, WT1, CDA, XPC, ZNF2, WAS, VEGFA, TUBB4B, U2AF1, UGT1A1, TUBB6, XRCC1, ZNF703, XPA

Column: fcae156_supplementary_data.pdf-14-NSC
Genes (23): CD99, DPYSL3, PLTP, AQP4, ANGPT1, RNASE4, EFEMP1, BBOX1, CD24, DNALI1, DNAH9, ANXA1, ECM2, COL21A1, ID4, AK1, DLEC1, RARRES2, EPHX2, CETN2, ITGAV, ITGA6, F2RL1

Column: fcae156_supplementary_data.pdf-14-OPC
Genes (25): SDC3, FGF12, KCNK1, GPR17, PDGFRA, CHRNA4, UGDH, CSPG4, ID2, TRO, PTPRZ1, PID1, FABP7, OLIG2, CD9, ISG15, LNX1, MMP15, HES1, SOX9, CNP, RLBP1, MYT1, RTN1, NKX2-2

Column: fcae156_supplementary_data.pdf-14-NFO
Genes (27): SOX3, BMP4, FAM3C, CD9, SMARCA4, PLP1, PPP2R3A, GP1BB, PIK3R3, CYFIP2, ZNF24, MAG, MYT1, SLC12A2, MCL1, OLIG2, NFASC, CNP, FYN, CHN2, ITPR2, SEMA5A, NKX2-2, MAL, MYCL, ZNF536, GLRB

Column: fcae156_supplementary_data.pdf-14-MO
Genes (32): NOL3, POU3F1, ASPA, MYRF, NFE2L3, GJB1, CENPB, EFHD1, CNP, MOBP, GSN, CRYAB, ZNF24, SLCO3A1, SMARCA4, APOD, RFTN1, MAG, ZNF536, TRAK2, KIF5A, GALC, MOG, MBP, OLIG2, CD9, MAL, PLP1, MYT1, NDRG1, TBC1D9B, ITGB4

Column: fcae156_supplementary_data.pdf-14-Astro
Genes (28): HGF, SOX9, GLI3, PAX6, TNC, SLC4A4, GRM3, CTH, ITGA7, ALDH1L1, CBS, PTX3, BMPR1B, ITIH3, AQP4, SLC6A11, PHKG1, KCNN3, MLC1, SLC14A1, ABCD2, LRIG1, FZD10, EGFR, GLI2, FGFR3, FMO1, GLI1
